Paper: PMC11856208
Source: Rummagene, which extracts columns of genes from supplementary tables. Genes are given as human symbols even where the study used another organism, and not in the table's order.

Column: jpm-15-00059.nxml-Table_2-Unnamed_0
Genes (39): AKT1 AKT2 AR ARID1A ATM AURKA BRAF BRCA1 BRCA2 CCND1 CDK4 CHEK2 CTNNB1 EGFR ERBB2 ERBB3 FANCL FBXW7 FGFR1 FGFR2 IDH1 KEAP1 KIT KRAS MDM2 MET MTAP MYC NF1 NF2 NRAS PIK3CA PIK3R1 PTEN RICTOR RNF43 SMARCB1 SOX2 STK11

Column: jpm-15-00059.nxml-Table_2-Unnamed_3
Genes (39): AKT3 ALK ALOX12B APC ARAF ATR AXL BAP1 BRIP1 CBL CCND2 CCNE1 CDK12 CDK6 CDKN1A CDKN2A EP300 ERRFI1 EZH2 FANCA FGFR4 FLCN FLT3 GNA11 GNAQ HRAS KDM6A MAF MDM4 MEN1 MTOR MYCN PALB2 PBRM1 PDGFRA PTCH1 RAD54L RAF1 RET

Column: jpm-15-00059.nxml-Table_2-Unnamed_6
Genes (11): MAP3K1 MLH1 MSH3 NTRK2 NTRK3 PDGFRB PIK3CB RB1 SMARCA4 SMO SUFU
